Paper: PMC4482623 (part 2 of 41)
Source: Rummagene, which extracts columns of genes from supplementary tables. Genes are given as human symbols even where the study used another organism, and not in the table's order.

Column: pone.0130743.s008.xls-Top_5-Unnamed_6
Genes (324): ACTL6A AEBP2 AGO2 AHI1 ALX4 ANAPC1 ANAPC10 ANAPC13 ANAPC2 ANAPC4 ANAPC5 ANAPC7 AQR ARID1A ARID3B ASCL3 ASH2L ATF4 AURKB BMAL1 BMI1 BRCA1 BTBD10 BUB1 BUB1B CBL CBX2 CBX7 CBX8 CCND1 CCNT1 CCT5 CDC16 CDC23 CDC27 CDC5L CDCA5 CDK4 CDK9 CDKN1B CHD4 CLOCK COPS3 COPS4 COPS5 COPS6 COPS7B COPS8 CREBBP CRNKL1 CRY1 CRY2 CSNK1E CTBP1 CTBP2 CTCF CTNNB1 CTNND1 CUL3 CWC15 DDB1 DDX5 DHX9 DLX1 DNMT1 DNMT3A DNMT3B DNMT3L DPF2 DSN1 DTL DUSP1 DUSP3 DYNC1H1 E2F6 EED EFTUD2 EGFR EHMT1 EHMT2 EID1 EIF3A ELOC EP300 EP400 EPC1 ERBB2 ESRRB EYA1 EZH1 EZH2 FOS FOXP3 GATA1 GATA4 GATAD2A GATAD2B GBP2 GPS1 GRIN1 GRIN2B GSK3B H2AC20 HDAC1 HDAC2 HDAC6 HELLS HSPA1B HSPA8 HTT IKBKB IKBKG IKZF1 ILF3 INVS IQCB1 IRAK1 IRF5 ISL2 ITPR1 JAK2 JARID2 JUN KDM2B KIT KNL1 L3MBTL2 LDB1 LDB2 LEF1 LEO1 LMNA LMX1B MAD1L1 MAD2L1 MBD2 MBD3 MBIP MBTD1 MDM2 MGA MIS12 MNT MORC3 MORF4L1 MTA1 MTA2 MTF2 MYBBP1A MYOD1 NACC1 NANOG NCOA3 NCOR1 NDC80 NDN NFATC1 NFE2 NFKB2 NFKBIB NGFR NGLY1 NKX3-2 NONO NPHP1 NPHP4 NPLOC4 NPM1 NR0B1 NSD2 NSL1 NUB1 NUCLEOLIN NUF2 NUP107 NUP188 NUP214 NUP88 NUP98 OGT PABPC4 PARP1 PBRM1 PBX1 PCGF1 PCGF2 PCGF6 PCNA PDS5A PDS5B PER1 PER3 PHC1 PHC2 PHF12 PIAS1 PLCB1 POLR1E POLR2A POU2F1 POU5F1 PPARG PPIE PPP2CB PRKAA1 PRNP PROP1 PRPF19 PRPF8 PSMA2 PYGO1 RAD21 RAD23B RANBP2 RANGAP1 RB1 RBBP4 RBBP7 RELA REST REV1 RIF1 RING1 RMI1 RNF2 RPL5 RRP1B RUNX1 RUVBL1 RUVBL2 RXRA RYBP SALL1 SALL3 SALL4 SCMH1 SET SETX SF3A1 SF3B1 SFPQ SHC1 SHH SIN3A SIN3B SIRT1 SIX1 SMAD1 SMAD2 SMAD3 SMAD4 SMAD5 SMAD9 SMARCA2 SMARCA4 SMARCB1 SMARCC1 SMARCC2 SMARCD1 SMC1A SMC3 SMURF1 SNRNP200 SNRPD1 SNW1 SOX2 SP1 SP3 SPC24 SPC25 SQSTM1 SSBP2 SSBP3 SSRP1 STAG1 STAG2 STAT3 STAT5A STK38 STUB1 SUDS3 SUFU SUMO1 SUZ12 SYNCRIP TAF1A TAF1B TAF1C TBP TCF12 TCF3 TCF4 TET1 TFDP1 TLE4 TNFAIP3 TOP3A TRAF6 TRIM35 TRRAP UBC UBE2I UBE2N UBE4B UBQLN1 UFD1 UHRF1 USP2 VCP WAPL WDR18 WDR5 WWP2 WWTR1 XAB2 YAP1 YBX1 YWHAB YWHAE ZBTB16 ZBTB2 ZFP42 ZFPM1 ZWINT

Column: pone.0130743.s008.xls-Top_5-Unnamed_7
Genes (327): ADRM1 ALG2 AMFR ANAPC1 ANAPC10 ANAPC11 ANAPC2 ANAPC4 ANAPC5 ANAPC7 APRT AQR BAZ1A BCAS2 BECN1 BOP1 BUB1 BYSL CCNC CDC16 CDC23 CDC27 CDC40 CDC5L CEBPZ CFL1 CHMP5 CLP1 CLPX CNOT9 COPS2 COPS3 COPS4 COPS5 COPS6 COPS7A COPS7B COPS8 CPSF3 CRNKL1 CSE1L CSNK2A1 CSNK2B CTR9 CUL3 CUL4B CWC15 DAP3 DCAF1 DDB1 DDX17 DDX18 DDX27 DDX42 DDX47 DHX15 DIMT1 DKC1 DLD DMAP1 DNAJB11 DRG1 DTL DUT EBNA1BP2 EED EEF1A1 EFTUD2 EIF2B5 EIF2S1 EIF3A EIF3E EIF3G EIF3K EIF3L EIF5A EIF6 ELOA ELOC ELP3 EMG1 EPS15L1 ERCC3 FBL FBXO5 FCF1 FEN1 FTSJ3 FZR1 GET3 GNL2 GPS1 GSK3B GTF2B GTF2E1 GTF2E2 GTF2H2 GTPBP4 HIRA HMBS HSPA4 HSPA8 HSPA9 IARS1 IGHMBP2 IK IMP3 IMP4 IPO5 IPO7 IPO9 KAT5 KIN KPNB1 KRR1 LEO1 LIG1 LUC7L LUC7L3 MAD2L2 MAK16 MCM2 MCM3 MCM4 MCM5 MCM6 MCM7 MDH2 MECR MRE11 MRTO4 MSH2 MSH6 MTREX MUS81 MYBBP1A NAT10 NCAPD2 NDC80 NEK2 NF1 NGLY1 NIPBL NOL10 NOL6 NOP10 NOP14 NOP2 NOP58 NUDC NUF2 NUP107 NUP133 NUP155 NUP160 NUP188 NUP214 NUP37 NUP43 NUP62 NUP85 NUP93 NUP98 NXF1 OGT OLA1 PAF1 PARK7 PDS5B PELO PES1 PFDN5 PHB2 PHF5A PIN1 PLRG1 PNO1 POLA1 POLD1 POLD2 POLE POLH POLK POLR1A POLR1B POLR1E POLR2A POLR2B POLR2C POLR2E POLR2G POLR2H POLR2J POLR3F PPAN PPIE PPIG PPIL1 PPP2CB PPP3CA PPP5C PRDX5 PRKDC PRMT5 PRPF19 PRPF31 PRPF6 PRPF8 PRUNE1 PSMA1 PSMA2 PSMA5 PSMA6 PSMB1 PSMB2 PSMB3 PSMB4 PSMC1 PSMC2 PSMC3 PSMC4 PSMC5 PSMC6 PSMD9 PTGES3 PTPA PWP2 RACK1 RAD21 RAD23B RAD50 RAD51 RAE1 RAN RANGAP1 RARS1 RBBP4 RBM19 RBM39 REV1 RFC1 RFC2 RFC3 RFC4 RFC5 RPA1 RPA2 RPL23 RPL3 RPL5 RPL6 RPLP0 RPS10 RPS14 RPS24 RPS9 RRM2 RRN3 RRP12 RSL1D1 RSRC1 RUVBL1 RUVBL2 SAE1 SART1 SEC13 SEH1L SF1 SF3A1 SF3A3 SF3B1 SF3B2 SF3B3 SF3B5 SHPRH SIN3A SKIC8 SLU7 SMARCA4 SMARCD1 SMC1A SMC2 SMC3 SMC4 SND1 SNRNP200 SNRNP40 SNRPB SNRPC SNRPD1 SNRPD2 SNRPD3 SNRPF SNW1 SRP68 SRP72 SSB SSRP1 STUB1 SYF2 TBP TFIP11 TIMELESS TIPIN TMF1 TNPO1 TOP1 TOP2A TOP3A TPT1 TRRAP TSG101 TSR1 UBA2 UBE2I UFD1 UPF1 USP7 WDR3 XAB2 XPC XPO1 XRCC5 XRN2 YEATS4 ZC3H15 ZW10

Column: pone.0130743.s008.xls-Top_5-Unnamed_9
Genes (325): ABL1 ACTB ACTG1 ACVR1 AHI1 AKT1 ALX4 ANAPC1 ANAPC5 ANAPC7 APC AR ARID1A ASAP1 ATM ATXN3 AXIN1 BAX BCL2 BCL7B BMI1 BMPR1B BMPR2 BRCA1 BTRC BUB1 BUB1B C1QBP CALM1 CAPZA1 CBL CBLB CBX1 CBX3 CCNB1IP1 CD2AP CD40 CDC16 CDC20 CDC23 CDC27 CDC42 CDC5L CDH2 CDK1 CDK2 CDK4 CDKN1B CDKN2A CEBPA CEP290 CEP76 CERS2 CFTR CHD4 CHUK CLTC CNOT3 COPA COPS2 COPS5 CPNE1 CPNE4 CREBBP CRK CRKL CSNK1E CTBP2 CTCF CTNNB1 CUL1 CUL3 CUL4A CUL5 DCTN1 DCX DDB1 DDX5 DLG1 DLG4 DMD DMRT2 DNMT1 DNMT3A DOK1 DVL1 DVL2 DYNC1H1 DYNLL1 E2F1 EED EEF1A1 EGFR EIF3A ELOB ELOC EMX1 ENO1 EP300 ERH ESR1 ESRRB EWSR1 EZH2 FBXO32 FBXW7 FCHO2 FOS FOXP3 FYN GATA1 GATA4 GNB1 GRB2 GRIN1 GRIN2B GSK3A GSK3B H3-3A HAUS1 HAUS4 HDAC1 HDAC2 HDAC3 HDAC4 HNRNPU HOXA1 HSP90AA1 HSP90AB1 HSPA1B HSPA5 HSPA8 HSPA9 HTT IKBKB IKBKG INPP5D INVS IQCB1 IRAK1 ITCH ITPR1 ITSN1 JAK2 JARID2 JUN KAT8 KDM2B KIT KPNA2 L3MBTL2 LDB1 LDB2 LIPC LMNA LRRK2 MAD2L1 MAD2L2 MAP3K7 MAPK1 MAPK13 MAPK14 MAPK8 MBP MDM2 MED16 MIS12 MKI67 MKS1 MTA1 MTA2 MYBBP1A MYC MYD88 MYOD1 NACC1 NANOG NBR1 NCOA3 NCOR1 NDC80 NDN NEDD4 NEDD4L NFE2 NFE2L2 NONO NOTCH1 NPHP1 NPHP4 NPM1 NR0B1 NR0B2 NUB1 NUCLEOLIN NUP98 OGT PABPC1 PAFAH1B1 PARP1 PAX3 PAX6 PBX1 PBX3 PCBD1 PCNA PDS5A PER1 PER2 PIAS1 PIK3R1 PKM PLCB1 PLEC PLK1 PML POC1B POLR2A POU5F1 PPARG PPP1CA PPP1CC PPP2CA PPP2R1A PRKAA1 PRKACA PRKACB PRKN PRNP PRPF8 PSEN1 PSMD4 PTPN11 PXN RAC1 RAD23B RANBP2 RARA RB1 RBBP4 RBBP7 RBX1 RELA RHOA RIPK1 RNF2 RNF41 RPGRIP1L RPS3 RRP1B RUNX1 RUNX2 RXRA SALL4 SET SF3A1 SH3KBP1 SHARPIN SHC1 SIN3A SIRT1 SIRT2 SKP1 SMAD1 SMAD2 SMAD3 SMAD4 SMAD7 SMARCA2 SMARCA4 SMARCC1 SMARCE1 SMURF1 SMURF2 SNCA SNU13 SNW1 SOCS1 SOD1 SOX10 SOX2 SP1 SQSTM1 SRC SSBP2 SSBP3 SSBP4 STAT1 STAT3 STUB1 SUFU SUMO1 TBP TCF3 TFCP2L1 TGFBR1 TLE6 TLR4 TLX3 TP53 TRAF2 TRAF6 TRIM28 TRIM63 TRIM69 TUBA1A TUBA1B TUBB TUBB4B TUBG1 UBC UBE2I UBQLN1 VCP VIM WDR5 WWTR1 YAP1 YBX1 YWHAB YWHAE YWHAG YWHAZ ZBTB16 ZWINT

Column: pone.0130743.s008.xls-Top_5-Unnamed_10
Genes (323): ABL1 ACTB ACTG1 ACVR1 AHI1 AKT1 ALX4 ANAPC1 ANAPC5 ANAPC7 AP2B1 APC ARHGEF7 ARID1A ATM ATP5F1A AURKB AXIN1 BAX BCL2 BCL7B BMI1 BMPR1B BRCA1 BTRC BUB1B C1QBP CALM1 CAPZA1 CBL CBLB CBX1 CBX3 CCND1 CD40 CDC16 CDC20 CDC23 CDC27 CDC42 CDH2 CDK1 CDK2 CDK4 CDKN1B CDKN2A CEBPA CEP290 CEP76 CERS2 CFTR CHD4 CLOCK CLTC COPS2 COPS5 CREBBP CRK CRY1 CSNK1E CTBP2 CTCF CTNNB1 CTNND1 CUL1 CUL3 CUL4A CUL5 DCTN1 DDB1 DDX5 DLG4 DMRT2 DNAJA1 DNM1 DNMT1 DNMT3A DOK1 DVL2 DYNC1H1 DYNLL1 E2F1 EED EEF1A1 EGFR EIF3A ELOB ELOC EMX1 ENO1 EP300 EP400 ERH ESR1 ESRRB EWSR1 EZH2 FBXO32 FBXW7 FOS FOXP3 FYN GATA1 GATA4 GNB1 GRB2 GRIN1 GRIN2B GSK3B H2AC20 H3-3A HAUS1 HAUS4 HDAC1 HDAC2 HDAC3 HDAC4 HNRNPF HNRNPH2 HNRNPK HNRNPU HOXA1 HSP90AA1 HSP90AB1 HSPA1B HSPA5 HSPA8 HSPA9 HTT IKBKB IKBKG INPP5D INVS IQCB1 IQGAP1 IRAK1 ITCH ITSN1 JAK2 JARID2 JUN KDM1A KDM2B KIT KPNA2 L3MBTL2 LDB1 LIPC LMNA LRRK2 MAD2L1 MAP3K1 MAP3K7 MAPK1 MAPK13 MAPK14 MAPK8 MBD3 MBP MDM2 MED16 MIS12 MKI67 MKS1 MTA1 MTA2 MYBBP1A MYD88 MYOD1 NACC1 NANOG NBR1 NCOA1 NCOA3 NCOR1 NDC80 NDN NEDD4 NEDD4L NFE2 NFE2L2 NONO NPHP1 NPHP4 NPM1 NR0B1 NR0B2 NSUN2 NUB1 NUCLEOLIN OGT PABPC1 PARP1 PAX3 PAX6 PBX1 PCNA PDS5A PER1 PER2 PIAS1 PIK3R1 PKM PLCB1 PLEC PLK1 PML POC1B POLR2A POU5F1 PPARG PPP1CA PPP1CC PPP2CA PPP2R1A PRKAA1 PRKACB PRKN PRNP PRPF8 PSMD4 PTPN11 PXN RAC1 RAD23B RAI14 RANBP2 RARA RB1 RBBP4 RBBP7 RBX1 RELA RIPK1 RNF2 RNF41 RPGRIP1L RPL4 RPS27A RPS3 RRP1B RUNX1 RUNX2 RUVBL2 RXRA SALL4 SERBP1 SET SF3A1 SFPQ SH3KBP1 SHC1 SIN3A SIRT1 SIRT2 SKP1 SMAD1 SMAD2 SMAD3 SMAD4 SMAD7 SMARCA2 SMARCA4 SMARCA5 SMARCB1 SMARCC1 SMARCE1 SMURF1 SMURF2 SNCA SNU13 SNW1 SOCS1 SOX2 SP1 SQSTM1 SRC SSB SSBP3 SSBP4 STAT1 STAT3 STUB1 SUFU SUMO1 SUMO2 SYNCRIP TBP TCF3 TFCP2L1 TGFBR1 TLE6 TLR4 TLX3 TP53 TRAF2 TRAF3 TRAF6 TRIM28 TRIM63 TRIM69 TUBA1A TUBA1B TUBB TUBB4B TUBG1 UBC UBE2I UBE2N UBQLN1 VCP VIM WDR5 WWTR1 YAP1 YBX1 YWHAB YWHAE YWHAG YWHAZ ZBTB16 ZFP42 ZWINT

Column: pone.0130743.s008.xls-Top_5-Unnamed_11
Genes (309): ABCE1 ABCF2 ACTB ACTG1 AGO2 ANP32B ANP32E AP2B1 AP3B1 AP3D1 ARHGEF2 ATAD3A ATP5F1A ATP5F1C BAX BMI1 CALM1 CAPZA1 CAPZA2 CAPZB CBX3 CCT2 CCT4 CCT7 CDC5L CDK1 CEP290 CHD4 CLTC CNOT1 COPA CSDE1 CTNNB1 CUL3 DAP3 DARS1 DDB1 DDX1 DDX17 DDX5 DGKZ DHX9 DIMT1 DLG4 DNMT1 DNMT3A DNMT3L DOCK2 DYNC1H1 DYNLL1 EED EEF1A1 EEF1A2 EEF1D EEF1G EEF2 EIF2S1 EIF2S2 EIF3A EIF3C EIF3L EIF4A1 ENO1 EPRS1 ESRRB EZH2 FARSA FBXO32 FLNA FOXP3 GAPDH GNL3 GSK3B GTPBP4 H1-2 H2AC20 HCFC1 HDAC1 HDAC2 HELLS HNRNPA0 HNRNPA1 HNRNPF HNRNPH2 HNRNPK HNRNPM HNRNPU HSD17B12 HSP90AA1 HSP90AB1 HSPA2 HSPA5 HSPA8 HSPA9 HSPD1 HTT HUWE1 IARS1 ILF3 INVS IQCB1 IQGAP1 KDM1A KDM2B KPNA2 KPNB1 KRT1 L3MBTL2 LIMS1 LMNA LPXN LUC7L LUC7L2 LUC7L3 MAD2L1 MAPK1 MAPK13 MATR3 MCM5 MRPL11 MRPL12 MRPL15 MRPL22 MRPL23 MRPL28 MRPL41 MRPL43 MRPL47 MRPL49 MRPL58 MRPS21 MRPS26 MRPS27 MRPS7 MRPS9 MSH6 MTA1 MTA2 MTA3 MTDH MYBBP1A MYH9 MYO1E MYO1F NANOG NARS1 NBR1 NEDD4 NIFK NONO NOP56 NPHP1 NPHP4 NPM1 NSD2 NSUN2 NUB1 NUCLEOLIN OAS3 OASL OGT ORC1 PABPC1 PABPC4 PABPC5 PARP1 PBRM1 PCGF6 PCNA PFN1 PHB2 PHC1 PKM PLCB1 PLEC POLR2A POU5F1 PPP1CA PPP1CC PPP2CB PPP2R1A PRKDC PRPF8 PSMC1 PSMD2 PSMD3 PSMD4 PTCD3 PTGES3 QPCT RAC2 RACK1 RAD21 RAD23B RANBP2 RANGAP1 RARA RARS1 RBBP4 RBBP7 RFC1 RNF2 RNH1 RPL10 RPL10A RPL11 RPL12 RPL14 RPL18 RPL18A RPL19 RPL21 RPL22 RPL23 RPL24 RPL27 RPL27A RPL3 RPL32 RPL34 RPL35 RPL36A RPL36AL RPL37A RPL38 RPL4 RPL5 RPL6 RPL7 RPL7A RPL8 RPLP0 RPLP1 RPLP2 RPS11 RPS14 RPS17 RPS2 RPS23 RPS24 RPS25 RPS26 RPS27 RPS27A RPS27L RPS3 RPS5 RPS6 RPS9 RRBP1 RRP12 RRP1B RUVBL1 RUVBL2 RYBP SALL4 SERBP1 SFPQ SGPL1 SKP1 SLC25A3 SLC25A31 SLC25A5 SMARCA4 SMARCA5 SMC1A SNCA SND1 SNU13 SQSTM1 SRP19 SRP68 SRP72 SRRM1 SRSF1 SRSF3 SRSF6 SSB STAT3 SYNCRIP TARDBP TCF3 TCP1 TFCP2L1 TP53 TPM1 TRAF6 TRIM25 TRIM28 TRRAP TUBA1B TUBB TUBB2B TUBB3 TUBB4B UBC UBQLN1 VCP VDAC3 VIM YBX1 YBX2 YBX3 YWHAB YWHAE YWHAG YWHAZ ZBTB11 ZC3HAV1

Column: pone.0130743.s008.xls-Top_5-Unnamed_12
Genes (309): ABCE1 ABCF2 ACTB ACTG1 AGO2 ANP32B ANP32E AP2B1 AP3B1 AP3D1 ARHGEF2 ATAD3A ATP5F1A ATP5F1C BAX BMI1 CALM1 CAPZA1 CAPZA2 CAPZB CBX3 CCT2 CCT4 CCT7 CDC5L CDK1 CEP290 CHD4 CLTC CNOT1 COPA CSDE1 CTNNB1 CUL3 DAP3 DARS1 DDB1 DDX1 DDX17 DDX5 DGKZ DHX9 DIMT1 DLG4 DNMT1 DNMT3A DNMT3L DOCK2 DYNC1H1 DYNLL1 EED EEF1A1 EEF1A2 EEF1D EEF1G EEF2 EIF2S1 EIF2S2 EIF3A EIF3C EIF3L EIF4A1 ENO1 EPRS1 ERMAP ESRRB EZH2 FARSA FBXO32 FLNA FOXP3 GAPDH GNL3 GSK3B GTPBP4 H1-2 H2AC20 HCFC1 HDAC1 HDAC2 HELLS HNRNPA0 HNRNPA1 HNRNPF HNRNPH2 HNRNPK HNRNPM HNRNPU HSD17B12 HSP90AA1 HSP90AB1 HSPA2 HSPA5 HSPA8 HSPA9 HSPD1 HTT HUWE1 IARS1 ILF3 INVS IQCB1 IQGAP1 KDM1A KDM2B KPNA2 KPNB1 KRT1 L3MBTL2 LIMS1 LMNA LPXN LUC7L LUC7L2 LUC7L3 MAD2L1 MAPK1 MAPK13 MATR3 MCM5 MRPL11 MRPL12 MRPL15 MRPL22 MRPL23 MRPL28 MRPL41 MRPL43 MRPL47 MRPL49 MRPL58 MRPS21 MRPS26 MRPS27 MRPS7 MRPS9 MSH6 MTA1 MTA2 MTA3 MTDH MYBBP1A MYH9 MYO1E MYO1F NANOG NARS1 NBR1 NEDD4 NIFK NONO NOP56 NPHP1 NPHP4 NPM1 NSD2 NSUN2 NUB1 NUCLEOLIN OAS3 OASL OGT ORC1 PABPC1 PABPC4 PABPC5 PARP1 PBRM1 PCGF6 PCNA PFN1 PHB2 PHC1 PKM PLCB1 PLEC POLR2A POU5F1 PPP1CA PPP1CC PPP2CB PPP2R1A PRKDC PRPF8 PSMC1 PSMD2 PSMD3 PSMD4 PTCD3 PTGES3 RAC2 RACK1 RAD21 RAD23B RANBP2 RANGAP1 RARA RARS1 RBBP4 RBBP7 RFC1 RNF2 RNH1 RPL10 RPL10A RPL11 RPL12 RPL14 RPL18 RPL18A RPL19 RPL21 RPL22 RPL23 RPL24 RPL27 RPL27A RPL3 RPL32 RPL34 RPL35 RPL36A RPL36AL RPL37A RPL38 RPL4 RPL5 RPL6 RPL7 RPL7A RPL8 RPLP0 RPLP1 RPLP2 RPS11 RPS14 RPS17 RPS2 RPS23 RPS24 RPS25 RPS26 RPS27 RPS27A RPS27L RPS3 RPS5 RPS6 RPS9 RRBP1 RRP12 RRP1B RUVBL1 RUVBL2 RYBP SALL4 SERBP1 SFPQ SGPL1 SKP1 SLC25A3 SLC25A31 SLC25A5 SMARCA4 SMARCA5 SMC1A SNCA SND1 SNU13 SQSTM1 SRP19 SRP68 SRP72 SRRM1 SRSF1 SRSF3 SRSF6 SSB STAT3 SYNCRIP TARDBP TCF3 TCP1 TFCP2L1 TP53 TPM1 TRAF6 TRIM25 TRIM28 TRRAP TUBA1B TUBB TUBB2B TUBB3 TUBB4B UBC UBQLN1 VCP VDAC3 VIM YBX1 YBX2 YBX3 YWHAB YWHAE YWHAG YWHAZ ZBTB11 ZC3HAV1

Column: pone.0130743.s008.xls-Top_5-Unnamed_13
Genes (322): ACTB ACTG1 ACVR1 AKT1 ALX4 AP2B1 APC AR ASAP1 ASH2L ATP1A1 ATXN3 AXIN1 BAX BCL2 BICDL2 BMPR1B BMPR2 BRCA1 BUB1B CACYBP CALM1 CANX CAPZA1 CATSPER1 CBL CBLB CBX1 CCNB1IP1 CD247 CD2AP CDC42 CDH2 CDK1 CDKN2A CEBPA CEBPB CEP170 CEP290 CEP350 CEP55 CEP72 CERS2 CFTR CHD4 CHRDL2 CKAP5 CLTC CNOT3 COL1A1 COPA COPS2 CREBBP CRK CSNK1E CTBP2 CTCF CTNNB1 CTNND1 CTTN CUL1 CUL3 CUL4A DAB1 DCTN1 DDB1 DDX5 DLG4 DMD DNMT1 DNMT3A DPYSL2 DVL1 DYNC1H1 DYNLL1 EED EEF1A1 EGFR ELOC ENO1 EP300 EP400 ERH ESR1 ESRRB EWSR1 EZH2 FBXO32 FCER1G FCHO2 FGF2 FGFR2 FLNA FLNB FOS FOXP3 FYN GATA4 GIT2 GNB1 GNB2 GRB2 GRIN1 GRIN2B GSK3B GTF3C1 HAUS1 HAUS4 HDAC1 HDAC2 HDAC3 HNRNPK HNRNPU HOMER2 HOXA1 HSP90AA1 HSP90AB1 HSPA1B HSPA2 HSPA5 HSPA8 HSPA9 HSPB1 HSPD1 HTRA1 HTT IFT57 IFT88 IGHMBP2 IKBIP IKBKG INPP5D INVS IQCB1 IRF7 ITGB1 ITPR1 ITSN1 JAK2 JUN KAT8 KIF23 KIT KL L3MBTL2 LDB1 LIMS1 LIN7C LIPC LMNA LRRK2 MAD2L1 MAP2K1 MAP3K7 MAPK1 MAPK13 MAPK14 MBP MDM2 MIS12 MKS1 MPRIP MTA1 MYBBP1A MYD88 MYH10 MYH9 MYOD1 NANOG NBR1 NCOA3 NDC80 NDN NEDD4 NEDD8 NFE2 NFE2L2 NKX2-1 NONO NPHP1 NPHP4 NPM1 NUB1 NUCLEOLIN OGT PARK7 PARP1 PAX3 PAX6 PBX1 PCDH15 PCNA PDCD6IP PHB2 PIAS1 PIK3R1 PKM PLCB1 PLEC PLK1 PLXNA1 PML POLR2A POLR2B POU5F1 PPARG PPP1CA PPP1CC PPP2CA PPP2CB PPP2R1A PRKAA1 PRKACA PRKACB PRKCSH PRNP PRPF8 PRSS1 PSMD4 PTPN11 RAC1 RAD23B RAI14 RANBP2 RARA RB1 RELA RGS9 RHOA RNF2 RNF41 RPGRIP1L RPS27A RRP1B RUNX1 RYBP RYK SALL4 SET SF3A1 SFPQ SH3KBP1 SHARPIN SHC1 SHH SIN3A SIRT1 SIRT2 SKP1 SMAD1 SMAD2 SMAD3 SMAD4 SMAD7 SMARCA4 SMARCC1 SMARCE1 SMC3 SMC5 SMURF1 SMURF2 SNCA SNU13 SNW1 SOCS1 SOD1 SP1 SQSTM1 SRC SSBP3 STAT3 STUB1 SUMO1 SUMO2 SYP TARDBP TBK1 TBP TCF3 TCF4 TFCP2L1 TGFB1 TGFBR1 TLE6 TLN1 TLR4 TLX3 TP53 TPM1 TRAF2 TRAF6 TRIM28 TRIM63 TRIM69 TRPV5 TSG101 TTC21B TTN TUBA1A TUBB TUBB3 TUBB4B UBB UBC UBE2I UBE2N UBQLN1 UBTF VAV1 VCP VIM VPS18 WNT3A WWTR1 YAP1 YBX1 YWHAB YWHAE YWHAG YWHAZ ZW10 ZWINT

Column: pone.0130743.s008.xls-Top_5-Unnamed_14
Genes (324): ABCF2 ACTB ACTG1 ACTN1 ACTN4 ACTR1A AHCTF1 AP2A1 AP2B1 AP2M1 ARID1A ATAD3A ATP1A1 ATP5F1A ATP5F1B ATP5F1C BAX BMI1 CALM1 CAPZA1 CAPZA2 CAPZB CBL CBLB CBX3 CCAR1 CCT3 CCT4 CCT5 CCT6A CCT7 CCT8 CDC5L CDK1 CDK4 CDKN2A CEP290 CHD4 CLTC CNN3 CNOT1 COPA COPB1 CSNK1E CTCF CTNNB1 CTNND1 CTTN CUL1 CUL3 CUL4A DAB2 DARS1 DBT DCTN1 DDB1 DDX1 DDX17 DDX39B DDX41 DDX5 DHX9 DIDO1 DLG4 DNM1L DNMT1 DNMT3A DYNC1H1 DYNLL1 EED EEF1A1 EEF1B2 EEF1G EEF2 EIF2S1 EIF3A EIF4A1 ELAVL1 ENO1 EP300 EPRS1 ERH ESRRB EWSR1 EZH2 FANCD2 FBXO32 FLNA FLNB FOXP3 FUS GAPDH GATA4 GFAP GNB2 GNL3 GRIN1 GRIN2B GSK3B GSN GTF3C1 GTPBP4 H1-2 H2AC20 HADHA HCFC1 HDAC1 HDAC2 HNRNPA0 HNRNPF HNRNPH2 HNRNPK HNRNPM HNRNPU HSP90AA1 HSP90AB1 HSPA1B HSPA5 HSPA8 HSPA9 HSPD1 HTT HYOU1 IGF2BP1 ILF3 IQCB1 IQGAP1 ITPR1 JARID2 KDM1A KDM2B KIF4A KPNA2 KPNB1 KRT1 KRT8 L3MBTL2 LIMS1 LMNA MAD1L1 MAD2L1 MAP2K1 MAP2K3 MAPK1 MARK2 MATR3 MCM5 MDM2 MEN1 MMS19 MPRIP MSH6 MTA1 MTA2 MTA3 MYBBP1A MYH10 MYH9 MYO1E MYOD1 NANOG NBR1 NDN NEDD4 NFE2 NFKB2 NONO NPHP4 NPM1 NSD2 NSF NSUN2 NUB1 NUCLEOLIN NUMB NUP188 NUP214 OBSCN OGT ORC1 PABPC1 PARP1 PAX3 PBRM1 PCBP1 PCNA PDCD6IP PDS5A PFKL PFN1 PHB2 PHC1 PIK3C2A PKM PLCB1 PLEC PLK1 PML POLR2A POLR2B POU5F1 PPP1CA PPP1CB PPP1CC PPP2CB PPP2R1A PRKAA1 PRKDC PRPF8 PSMD11 PSMD2 PSMD4 PTGES3 PTK2B RAC1 RACK1 RAD21 RAD23B RAI14 RANBP2 RANGAP1 RARA RBBP4 RBBP7 RELA RNF2 RNPS1 RPL11 RPL12 RPL14 RPL18 RPL22 RPL27 RPL27A RPL4 RPL5 RPL6 RPL7 RPL7A RPLP0 RPLP1 RPLP2 RPS14 RPS26 RPS27 RPS27A RPS27L RPS3 RPS5 RPS6 RRAS2 RRP12 RRP1B RUNX1 RUVBL2 RYBP SALL4 SF3A1 SFPQ SIN3A SIRT2 SKP1 SLC25A12 SLC25A3 SLC25A5 SMAD2 SMAD3 SMAD4 SMARCA4 SMARCA5 SMARCC1 SMARCD1 SMURF1 SNCA SND1 SOD1 SOX2 SQSTM1 SRP68 SRSF1 SRSF3 SSB STAT3 STUB1 SUZ12 SYNCRIP SYNJ1 TARDBP TBK1 TCF3 TCP1 TJP1 TP53 TPI1 TPM1 TRAF6 TRIM28 TRIM71 TRRAP TTN TUBA1A TUBA1B TUBB TUBB4B TUFM UBC UBE2N UBE4B UBQLN1 USP21 USP9X VCP VDAC1 VDAC2 VDAC3 VIM XAB2 XPO5 YBX1 YWHAB YWHAE YWHAG YWHAZ ZFR

Column: pone.0130743.s008.xls-Top_5-Unnamed_15
Genes (323): ACTB ACTG1 ACTL6A ACTR10 ACTR1A ACTR1B ACVR1 AHI1 ALX4 ANAPC1 ANAPC10 ANAPC13 ANAPC16 ANAPC2 ANAPC4 ANAPC5 ANAPC7 APC ARID1A ASH2L BCL10 BCL7B BMAL1 BMI1 BMPR1B BUB1 BUB1B CALM1 CAPZA1 CBL CBX2 CD40 CDC16 CDC20 CDC23 CDC26 CDC27 CDC5L CDCA5 CDH2 CDK1 CDK2 CDK4 CDKN1B CHUK CLOCK COPA COPS5 COPS6 COPS8 CPNE1 CPNE4 CREBBP CRY1 CRY2 CSNK1E CTNNB1 CTNND1 CUL1 CUL3 CUL5 CYLD DAG1 DCTN1 DCTN2 DCTN3 DCTN4 DCTN5 DCTN6 DDB1 DLG3 DLG4 DLX1 DMD DNMT1 DNMT3A DNMT3B DNMT3L DPF2 DSN1 DTL DVL1 DVL2 DVL3 DYNC1H1 DYNC1I2 DYNLL1 EED EHMT2 EIF3A ELOB ELOC EP300 EP400 ERCC6L ESRRB EZH1 EZH2 FBXO32 FOXP3 GATA1 GATA4 GATAD2A GATAD2B GPS1 GRB2 GRIA1 GRIA2 GRIN1 GRIN2A GRIN2B GRIN2C HAUS1 HAUS2 HAUS4 HAUS6 HDAC1 HDAC2 HDAC3 HOMER1 HSP90AA1 HSP90AB1 HSPA1B HSPA5 HSPA8 HTT IFT88 IKBKB IKBKG IKZF1 INPP5D INVS IQCB1 IRAK1 ISL2 ITCH ITPR1 ITSN1 ITSN2 JAK2 JARID2 JUN KDM2B KIF3B KIFAP3 KNL1 L3MBTL2 LDB1 LDB2 LEO1 LIN7C LMNA MAD2L1 MAP3K7 MAPK1 MARK3 MBD3 MDM2 MGA MIS12 MKS1 MLST8 MORF4L1 MTA1 MTA2 MTA3 MTF2 MYD88 MZT1 MZT2B NACC1 NANOG NBR1 NCOA3 NCOR1 NDC80 NDEL1 NDN NEDD4 NPHP1 NPHP4 NPLOC4 NPM1 NR0B1 NSD2 NSL1 NTRK1 NUF2 NUP107 NUP188 NUP214 NUP98 PARP1 PBRM1 PCGF1 PCGF2 PCGF6 PDS5A PDS5B PER1 PER2 PER3 PHC1 PIAS1 PIK3R1 PLCB1 POLR2A POU5F1 PPP2CA PPP2R1A PPP3CA PRKAA1 PRNP PRPF8 PSEN1 PSEN2 PSMA2 PSMD4 RAD21 RAD23B RAF1 RANBP2 RB1 RBBP4 RBBP5 RBBP7 RIF1 RING1 RIPK1 RMI1 RNF2 RRP1B RUNX1 RUVBL2 RYBP SALL1 SALL4 SCMH1 SF3A1 SGCA SGCB SGCD SH3KBP1 SHC1 SIN3A SIN3B SKP1 SMAD1 SMAD2 SMAD3 SMAD4 SMAD9 SMARCA2 SMARCA4 SMARCA5 SMARCC1 SMARCE1 SMC1A SMC3 SMURF1 SMURF2 SNAP25 SNCA SNU13 SNW1 SOX2 SPC24 SPC25 SPRY1 SPRY2 SPRY3 SPRY4 SQSTM1 SRC SSBP2 STAG2 STAT5A STUB1 SUFU SUMO1 TAX1BP1 TBP TCF12 TCF3 TET1 TFCP2L1 TGFBR1 TLR4 TNFAIP3 TOP3A TP53 TRAF2 TRAF3 TRAF6 TRIM28 TRRAP TUBG1 TUBGCP2 TUBGCP3 TUBGCP4 TUBGCP5 TUBGCP6 UBC UBE2N UBQLN1 UFD1 UHRF1 USP2 VCP VPS16 VPS18 WAPL WDR5 WWTR1 YAP1 YBX1 YWHAB YWHAE YWHAG YWHAH YWHAZ ZFPM1 ZWINT

Column: pone.0130743.s008.xls-Top_5-Unnamed_16
Genes (327): ABCE1 ADRM1 ALG2 ANAPC1 ANAPC10 ANAPC2 AP2M1 AP3D1 APRT AQR ARCN1 ATG12 ATG3 ATG5 ATG7 ATP5F1A ATP5F1C ATP6V1A BCAS2 BECN1 BRAP CAND1 CAPZB CCDC12 CCNH CCT2 CCT3 CCT4 CCT5 CCT6A CCT7 CCT8 CDC16 CDC23 CDC27 CDC5L CLTC CNOT1 COPA COPB1 COPB2 COPS2 COPS3 COPS4 COPS5 COPS6 COPS7B COPZ1 CRNKL1 CSNK2A1 CSNK2B CTR9 CUL4B CWC15 DARS1 DCTN4 DCTN5 DDB1 DDX18 DDX39B DDX47 DHX15 DKC1 DYNC1H1 EBNA1BP2 EEF1G EEF2 EFTUD2 EIF2S1 EIF2S2 EIF3A EIF3B EIF3C EIF3D EIF3E EIF3F EIF3G EIF3H EIF3I EIF3K EIF3L EIF3M EIF4G1 EIF5A EIF6 ELOC ERCC3 FBL FZR1 GAR1 GCK GCN1 GLUD1 GPS1 GSK3B GTF2B GTF2E1 GTF2E2 GTPBP4 HSPA5 HSPA9 HSPD1 HYOU1 IGHMBP2 IPO5 IPO9 KARS1 KPNB1 LEO1 MAD1L1 MAD2L1 MCM3 MCM5 METAP2 MLST8 MRE11 MRPL11 MRPL12 MRPL15 MRPL43 MRPL58 MSH2 MSH6 MTOR NAA15 NAA20 NAA50 NARS1 NDC80 NHP2 NIP7 NOL6 NOP10 NOP14 NOP2 NOP56 NOP58 NPLOC4 NSF NSUN2 NUDT5 NUP107 NUP155 NUP160 NUP85 NUP93 NUP98 OLA1 ORC2 ORC3 ORC5 PAF1 PDCL3 PDS5B PHB2 PHF5A PI4KA PIGQ PIN1 PLRG1 PNO1 POLH POLK POLR1B POLR2A POLR2B POLR2H PPIE PPIL1 PPP2R1A PPP2R5D PPP5C PRKCSH PRMT5 PRPF19 PRPF31 PRPF6 PRPF8 PRUNE1 PSMA1 PSMA2 PSMB4 PSMC1 PSMC2 PSMC3 PSMC4 PSMD1 PSMD11 PSMD12 PSMD14 PSMD2 PSMD4 PSMD6 PSMD7 PTGES3 RACK1 RAD23B RAD51 RAE1 RAN RANBP1 RER1 REV1 RFC1 RFC4 RFC5 RPA1 RPA2 RPL10A RPL11 RPL13A RPL14 RPL18 RPL18A RPL19 RPL21 RPL22 RPL23 RPL24 RPL28 RPL3 RPL32 RPL37A RPL38 RPL4 RPL5 RPL6 RPL8 RPLP0 RPLP1 RPLP2 RPS11 RPS13 RPS14 RPS16 RPS17 RPS20 RPS23 RPS24 RPS25 RPS27A RPS3 RPS5 RPS6 RPS9 RPTOR RRM1 RRN3 RRP12 RRP9 RSL1D1 RUVBL1 RUVBL2 SAMM50 SART1 SBDS SEC13 SEC22B SEH1L SF3A1 SF3B1 SF3B2 SF3B3 SGPL1 SKP1 SLC25A3 SMARCA5 SMC1A SMC2 SMC3 SMC6 SNRNP200 SNRNP40 SNRPB SNRPC SNRPD1 SNRPD2 SNRPD3 SNRPE SNRPF SNW1 SOD2 SRP68 SRP72 SSRP1 STX6 SUGT1 SYF2 SYVN1 TBCD TBP TCP1 TFIP11 TNPO1 TPI1 TPT1 TRAPPC3 TRAPPC5 TRRAP TTC27 TUBG1 TUBGCP2 TUBGCP3 TUFM UBA1 UBA2 UFD1 USP14 USP7 VCP VPS11 VPS16 VPS18 VPS26A VPS26B VPS29 VPS35 VPS39 VPS41 VPS45 WDR1 XAB2 XPC XPNPEP3 XPO1 XRN2 YEATS4

Column: pone.0130743.s008.xls-Top_10-The_true_essential_proteins_in_the_top_10_of_proteins_ranked_by_LSED-XC_methods_and_XC_methods_in_Mus_musculus
Genes (652): ABL1 ACTB ACTL6A ACVR1 AGO2 AHI1 AKT1 ALX4 ANAPC1 ANAPC13 ANAPC2 ANAPC4 ANAPC5 ANAPC7 ANP32B APC APEX1 AR ARID1A ARID1B ASH2L ATF2 ATF4 ATF7IP ATM ATRX ATXN3 AURKA AURKB AXIN1 AXIN2 BACH1 BAG1 BARX2 BAX BCL10 BCL2 BCL6 BCLAF1 BMAL1 BMI1 BPTF BRCA1 BRCA2 BTRC BUB1 BUB1B C1QBP CACYBP CARM1 CASP3 CBLB CBX1 CBX2 CBX4 CBX5 CBX7 CBX8 CCNA2 CCNB1 CCND1 CCND3 CCNE1 CDC16 CDC23 CDC27 CDC5L CDCA5 CDCA8 CDK4 CDK6 CDKN1A CDKN1B CDX2 CEBPA CEBPB CEP152 CERS2 CFL1 CFTR CHD4 CHUK CIITA CITED4 CLOCK CLP1 CNOT3 COPS2 COPS4 COPS5 COPS6 CPNE1 CREB1 CREB3L4 CREBBP CRY1 CRY2 CSNK1E CSNK2A1 CTBP1 CTBP2 CTCF CTNNB1 CTR9 CUL3 CUL5 DAXX DBP DDB1 DDX1 DDX17 DDX21 DDX41 DDX5 DHX9 DLX1 DLX5 DMAP1 DMRT2 DMRTC2 DNAJB6 DNMT1 DNMT3A DNMT3B DNMT3L DPF2 DSN1 DYNC1H1 DYNLL1 E2F1 E2F6 EDC4 EED EEF1A1 EEF1D EGFR EGR1 EGR2 EHMT1 EHMT2 EIF3A ELOB ELOC EMX1 EP300 EP400 EPC1 EPS15L1 ERBB2 ERCC3 ERCC8 ESR1 ESRRA ESRRB ETS2 EWSR1 EYA1 EZH1 EZH2 FANCD2 FBXO32 FBXW7 FLNA FOS FOXH1 FOXP1 FOXP3 FYN FZR1 GADD45A GADD45B GATA1 GATA4 GATA6 GATAD2A GATAD2B GFI1B GLI1 GLI2 GLI3 GMEB2 GMNN GNL3 GPS1 GRAP2 GRIN1 GRIN2B GSC GSK3B GTF2A1 GTF2A1L GTF2B GTF2E1 GTF2E2 GTF3C1 GTF3C6 GTPBP4 H1-1 H1-2 H2AC20 H2AC25 H2AX H3-3A HAND1 HAND2 HCFC1 HDAC1 HDAC2 HDAC3 HDAC5 HDAC6 HDAC7 HDAC9 HES1 HHEX HIF1A HIPK2 HIRA HMGA2 HNF1A HNF1B HNF4G HNRNPA0 HNRNPA1 HNRNPA2B1 HNRNPAB HNRNPD HNRNPF HNRNPH2 HNRNPK HNRNPM HNRNPU HOXA1 HOXA10 HOXA11 HOXA2 HOXA6 HOXA9 HOXB8 HOXC12 HOXC4 HOXD12 HOXD13 HSPA1B HSPA2 HSPA4 HSPA5 HSPA8 HSPA9 HSPB1 HTT HUWE1 ID2 ID3 IGHMBP2 IKBKB IKBKG IKZF1 ILF3 INCENP IQCB1 IQGAP1 IRAK1 IRF8 IRF9 IRS1 ISL2 ITCH ITPR1 ITSN1 JADE1 JAK1 JAK2 JARID2 JDP2 JUN JUNB KAT2A KAT2B KAT5 KAT8 KDM2B KEAP1 KIT KNL1 KPNA1 KPNB1 L3MBTL2 LDB1 LDB2 LEF1 LEO1 LGALS3 LHX2 LHX9 LMNA LMNB1 LMX1B LUC7L MAD1L1 MAD2L1 MAD2L2 MAFK MAP2K1 MAP3K2 MAP3K7 MAPK1 MAPK14 MAPK3 MAPK8 MAPKAPK2 MAPT MAX MBD3 MCM6 MDM2 MDM4 MECP2 MED1 MED16 MED21 MEF2C MEIS1 MEIS2 MEN1 MIS12 MITF MIXL1 MKI67 MKS1 MLLT3 MORF4L1 MSX1 MTA1 MTA2 MTF2 MYB MYBBP1A MYC MYOCD MYOD1 NACA NACC1 NANOG NAP1L2 NBN NCK1 NCOA1 NCOA2 NCOA3 NCOA6 NCOR1 NCOR2 NDC80 NDN NEK9 NEUROD1 NFE2 NFE2L2 NFKB1 NFKB2 NFKBIA NGFR NIFK NKX2-1 NKX2-5 NONO NOTCH1 NPHP1 NPHP4 NPM1 NR0B1 NR0B2 NR1H3 NR1H4 NR1I2 NR1I3 NR3C1 NR5A1 NR5A2 NRIP1 NSD2 NSUN2 NUB1 NUCLEOLIN NUF2 NUP107 NUP188 NUP214 NUP62 NUP88 NUP98 NXF1 OGT OLIG2 OTX2 PABPC1 PARP1 PAX3 PAX6 PBRM1 PBX1 PBX2 PBX3 PBX4 PCBD1 PCGF2 PCGF6 PCNA PDS5A PER1 PER3 PFN1 PHB2 PHC1 PHC2 PIAS1 PIAS2 PIAS3 PIN1 PKM PKNOX1 PKNOX2 PLCB1 PLK1 PML POLR1A POLR1B POLR2A POLR2I POU2F1 POU5F1 PPARA PPARD PPARG PPARGC1A PPP1CA PPP1CB PPP1CC PPP1R10 PPP2CA PPP2CB PRDM16 PRKAA1 PRKACB PRKCZ PRMT1 PRMT5 PRPF8 PSMA2 PSMC3 PSMC4 PSMC5 PTGES3 PTK2 PTPN11 PURA PYGO1 RACK1 RAD21 RAD23B RAF1 RAG1 RAI14 RAN RANBP2 RANGAP1 RARA RASSF1 RB1 RBBP4 RBBP7 RBL2 RBM39 RELA REST REV1 RIF1 RING1 RNF11 RNF111 RNF14 RNF2 RORB RPA1 RPA2 RPL10 RPL23 RPL3 RPL4 RPL5 RPL6 RPLP0 RPS3 RPS6KB1 RRN3 RRP12 RRP1B RSL1D1 RUNX1 RUNX1T1 RUNX2 RUVBL1 RUVBL2 RXRA RXRG RYBP SALL1 SALL4 SERBP1 SERTAD1 SET SETDB1 SF1 SF3A1 SF3B1 SF3B2 SFPQ SGO2 SH3KBP1 SHOC2 SIAH2 SIN3A SIN3B SIRT1 SIX1 SKIL SKP2 SMAD1 SMAD2 SMAD3 SMAD4 SMAD5 SMAD7 SMAD9 SMARCA2 SMARCA4 SMARCB1 SMARCC1 SMARCC2 SMARCD1 SMARCD3 SMARCE1 SMC1A SMC3 SMURF1 SNRPD1 SNW1 SOCS1 SOD1 SOX10 SOX2 SOX8 SP1 SP3 SP7 SPC24 SPI1 SQSTM1 SRF SRP68 SRY SSB SSBP2 SSBP3 STAG2 STAT1 STAT3 STAT5A STAT5B STK38 STUB1 SUDS3 SUFU SUMO1 SUMO2 SUMO3 SUPT5H SUZ12 SYNCRIP TAL1 TARDBP TBP TBX21 TCF12 TCF3 TCF4 TET1 TET2 TFDP1 TGFBR1 THRA THRAP3 THRB TIMELESS TIPIN TLE1 TLE4 TLE5 TLX3 TNFAIP3 TNFRSF1A TOP2A TOP3A TOX3 TP53 TRAF6 TRIM24 TRIM25 TRIM27 TRIM28 TRIM35 TRIM63 TRIM69 TRPS1 TRRAP TSC22D3 TSG101 TUBB UBC UBE2I UBE2N UBE4B UBP1 UBQLN1 UBTF UHRF1 USF1 USP2 VCP VDR VEZF1 VHL WAPL WDR5 WWP2 WWTR1 XAB2 XIAP XPO1 XRCC5 YAP1 YBX1 YWHAB YY1 ZBTB16 ZFP42 ZFPM1 ZMYM2 ZNF219 ZNF292 ZWINT

Column: pone.0130743.s008.xls-Top_10-Unnamed_1
Genes (653): ABL1 ACTB ACTL6A ADD1 AGO2 AKT1 ALX4 ANAPC1 ANAPC13 ANAPC2 ANAPC4 ANAPC5 ANAPC7 ANP32B APC APEX1 AR ARID1A ARID1B ASH2L ATF2 ATF4 ATF7IP ATM ATXN3 AURKB AXIN1 AXIN2 BACH1 BAG1 BARX2 BAX BCL10 BCL2 BCLAF1 BCOR BMAL1 BMI1 BPTF BRCA1 BTRC BUB1 BUB1B C1QBP CARM1 CBL CBLB CBX1 CBX2 CBX4 CBX5 CBX7 CBX8 CCAR1 CCNA2 CCNB1 CCND1 CCND3 CCNE1 CCT2 CCT5 CDC16 CDC23 CDC27 CDC5L CDCA5 CDCA8 CDK4 CDK6 CDKN1A CDKN1B CDX2 CEBPA CEBPB CEP152 CEP290 CERS2 CHD4 CHUK CIITA CITED4 CLOCK COPS2 COPS4 COPS5 COPS6 CPNE1 CREB1 CREB3L4 CREBBP CRX CRY1 CRY2 CSNK1A1 CSNK1E CSNK2A1 CTBP1 CTBP2 CTCF CTNNB1 CTNND1 CTR9 CUL3 DAXX DBP DDB1 DDX1 DDX17 DDX21 DDX5 DGKZ DHX9 DLX1 DLX5 DMAP1 DMRT2 DMRTC2 DNMT1 DNMT3A DNMT3B DNMT3L DPF2 DSN1 DVL2 DYNLL1 E2F1 EBF4 EED EEF1A1 EEF1A2 EEF1D EGFR EGR1 EGR2 EHMT1 EHMT2 EIF3A EIF4ENIF1 ELOB ELOC EMX1 EP300 EP400 EPC1 ERBB2 ERCC3 ERCC8 ESR1 ESRRA ESRRB ETS2 EWSR1 EYA1 EZH1 EZH2 FBXO32 FBXW7 FLNA FOS FOXH1 FOXP1 FOXP3 FUS FYN FZR1 GADD45B GATA1 GATA3 GATA4 GATA6 GATAD2A GATAD2B GLI1 GLI2 GLI3 GMEB2 GMNN GNL3 GPS1 GRAP2 GRB2 GSC GSK3B GTF2A1 GTF2A1L GTF2B GTF2E1 GTF2E2 GTF3C1 GTPBP4 H1-1 H1-2 H1-4 H2AC20 H2AC21 H2AC25 H3-3A HAND1 HAND2 HCFC1 HDAC1 HDAC2 HDAC3 HDAC5 HDAC6 HDAC7 HDAC9 HELT HHEX HIF1A HIPK2 HNF1A HNF1B HNF4G HNRNPA0 HNRNPA1 HNRNPA2B1 HNRNPAB HNRNPD HNRNPF HNRNPH2 HNRNPK HNRNPM HNRNPU HOXA1 HOXA10 HOXA11 HOXA2 HOXA6 HOXA9 HOXB8 HOXC12 HOXC4 HOXD12 HOXD13 HSPA1B HSPA2 HSPA4 HSPA5 HSPA8 HSPA9 HSPB1 HTT HUWE1 ID1 ID2 ID3 IGHMBP2 IKBKB IKBKG IKZF1 ILF3 INVS IQGAP1 IRAK1 IRF9 IRS1 ISL2 ITCH ITPR1 JADE1 JAK2 JARID2 JDP2 JUN KAT2A KAT2B KAT5 KAT8 KDM2B KEAP1 KHDRBS1 KIT KNL1 KPNA1 KPNA4 KPNB1 L3MBTL2 LDB1 LDB2 LEF1 LEO1 LHX2 LHX9 LMNA LMNB1 LMX1B LUC7L LUC7L2 LUC7L3 LYN MAD1L1 MAD2L1 MAD2L2 MAFK MAP2K1 MAP3K7 MAPK1 MAPK14 MAPK3 MAPK8 MAPKAPK2 MAPT MATR3 MAX MBD3 MBP MCM5 MCM6 MDM2 MECP2 MED1 MED16 MEF2C MEIS1 MEIS2 MEN1 MIS12 MITF MIXL1 MKI67 MORF4L1 MSX1 MTA1 MTA2 MTF2 MYB MYBBP1A MYC MYH9 MYOCD MYOD1 NACA NACC1 NANOG NBN NCOA1 NCOA2 NCOA3 NCOR1 NCOR2 NDC80 NDN NEDD4 NEK9 NEUROD1 NFATC1 NFE2 NFE2L2 NFKB1 NFKB2 NFKBIA NGFR NIFK NKX2-1 NKX2-5 NONO NOP2 NOTCH1 NPM1 NR0B1 NR0B2 NR1H3 NR1H4 NR1I2 NR1I3 NR3C1 NR5A1 NRIP1 NSD1 NSD2 NSUN2 NUB1 NUCLEOLIN NUF2 NUMA1 NUMB NUP107 NUP188 NUP214 NUP62 NUP88 NUP98 NXF1 OGT OLIG2 OTX2 PABPC1 PABPC4 PARD6A PARP1 PAX3 PAX6 PBRM1 PBX1 PBX2 PBX3 PBX4 PCBD1 PCBP1 PCGF1 PCGF2 PCGF6 PCNA PDS5A PER1 PER3 PFN1 PHB2 PHC1 PHC2 PIAS1 PIAS2 PIAS3 PIK3R1 PIN1 PKM PKNOX1 PKNOX2 PLCB1 PLK1 PLRG1 PML POLR1A POLR1B POLR2A POLR2B POLR2I POU2F1 POU5F1 PPARA PPARD PPARG PPARGC1A PPP1CA PPP1CB PPP1CC PPP1R10 PPP2CA PPP2CB PRDM16 PRKAA1 PRKCZ PRMT1 PRMT5 PRNP PRPF8 PSMA2 PSMC3 PTGES3 PTK2 PTPN11 PURA PYGO1 RAC2 RACK1 RAD21 RAD23B RAI14 RAN RANBP2 RANGAP1 RARA RB1 RBBP4 RBBP7 RBM39 RBMX RELA REST REV1 RGS7BP RIF1 RING1 RNF11 RNF111 RNF14 RNF2 RPA1 RPL10 RPL23 RPL3 RPL4 RPL5 RPL6 RPLP0 RPS24 RPS25 RPS3 RPS6KB1 RPS9 RRP12 RRP1B RSL1D1 RUNX1 RUNX2 RUVBL1 RUVBL2 RXRA RXRG RYBP SALL1 SALL4 SCMH1 SENP2 SERBP1 SERTAD1 SERTAD2 SET SETDB1 SF1 SF3A1 SF3B1 SF3B2 SFPQ SGO2 SHC1 SHOC2 SIAH2 SIN3A SIN3B SIRT1 SIX1 SKIL SKP2 SMAD1 SMAD2 SMAD3 SMAD4 SMAD5 SMAD7 SMAD9 SMARCA2 SMARCA4 SMARCB1 SMARCC1 SMARCC2 SMARCD1 SMARCD3 SMARCE1 SMC1A SMC3 SMURF1 SNCA SND1 SNRPD1 SNRPD3 SNW1 SOCS1 SOD1 SOX10 SOX2 SOX8 SP1 SP3 SPC24 SPI1 SQSTM1 SRC SRF SRP68 SRP72 SRRM1 SRY SSB SSBP2 SSBP3 STAG2 STAT1 STAT3 STAT5A STK38 STUB1 SUDS3 SUFU SUMO1 SUMO2 SUMO3 SUPT5H SUZ12 SYNCRIP TAL1 TARDBP TBP TBX21 TCF12 TCF3 TCF4 TCP1 TET1 TET2 TFDP1 THRA THRAP3 THRB TIMELESS TLE1 TLE4 TLE5 TLX3 TNFAIP3 TNFRSF1A TOP2A TOX3 TP53 TRAF6 TRIM24 TRIM25 TRIM27 TRIM28 TRIM33 TRIM35 TRIM63 TRIM69 TRPS1 TRRAP TSC22D3 TSG101 TUBB TUBG1 UBA2 UBC UBE2I UBE2N UBE4B UBP1 UBQLN1 UBTF UHRF1 USP2 VCP VDR VEZF1 VHL WAPL WDR18 WDR5 WWP2 WWTR1 XAB2 XPO1 YAP1 YBX1 YWHAB YWHAZ YY1 ZBTB16 ZFP42 ZFPM1 ZMYM2 ZNF219 ZNF292 ZWINT
